Paper: PMC8960436
Source: Rummagene, which extracts columns of genes from supplementary tables. Genes are given as human symbols even where the study used another organism, and not in the table's order.

Column: fphar-13-816350.nxml--Gene_Abbreviation; fphar-13-816350.nxml--Target
Caption: each target was low. Among these, AKT1 and PIK3R1 exhibited significantly lower binding energy (**Table 2**)  Different binding energies of celastrol polysulfides with 5 selected targetsAKT1PIK3R1SRCHRASMAPK1
Genes (5): PIK3R1 HRAS SRC AKT1 MAPK1
